Paper: PMC13506332 (part 4 of 4)
Source: Rummagene, which extracts columns of genes from supplementary tables. Genes are given as human symbols even where the study used another organism, and not in the table's order.

Column: 41590_2026_2596_MOESM12_ESM.xlsx-Supplementary_Table_9a-Unnamed_7
Genes (424): DEF6, WDR18, HLA-DOA, FCRL1, LCLAT1, IRGM, C1orf122, CAST, SP140L, QTGAL, PADI2, THEM4, UBE2Q2, HLA-E, LACTB, TAP2, SLFN5, PRORP, HHEX, ITCH, CCDC7, RBM12, MYO1G, TPRA1, SENP7, MST1, H2BC3, ZFYVE19, GPR18, ERBB3, PPP5C, PLCL1, MLF1, CCHCR1, C11orf21, PYGB, POC5, SPMIP8, CTSG, ANP32E, ADCY7, EGLN2, ACP2, HLA-DOB, TDRKH, DDAH2, PPT1, A2M, IQGAP1, UNC5B, LST1, NPC1, SKAP2, MRPL21, BAK1, SEC61A2, MAPKAPK3, RMC1, CYTL1, AFAP1, IGFLR1, KCNC3, CAMK4, TSHR, FANCA, ZFP90, LRRC14, USP40, C5orf63, ORMDL3, GRB10, CENPW, FCAR, GCHFR, MPI, KCNQ1, CYBRD1, LSP1, ITPR3, HLA-DPB1, LILRA4, STX4, NXPE3, FLOT1, HLA-DRB1, XBP1, CD244, CDK10, ZNF266, CDC42, CIITA, UVSSA, TMEM80, CDC42SE2, IQCB1, ARL6IP4, ADAM15, WBP1L, ARHGAP12, IL18RAP, TNFRSF25, RBL2, EFCAB13, IL12RB1, HLA-DQB2, SLC22A5, FADS1, PPP1R14B, LAMTOR4, MIF4GD, L1TD1, HLA-A, IFNAR1, CTSC, ARL17B, SLC67A1, HAUS4, POLR2J2, GZMH, CPNE1, DGKD, DSE, IL18R1, P4HA2, SIDT2, KIAA0513, GSN, PSTPIP1, PILRB, ZNF34, CCL20, CYLD, FIBP, JAZF1, GSDMA, LILRB1, DEAF1, KIR3DL1, PEX5, HSD17B12, HOXB4, ACSL5, DCLK2, TRIM63, TRIM47, PTGIR, ARL6IP1, KANSL1, IFITM2, PLA2G4C, LY75, BLTP3A, NOD2, CCDC163, ISCA2, HSD17B8, STMN3, IFITM3, ULK4, NEMP2, PRELID1, TLR6, CFLAR, BTN3A2, TBKBP1, CRLF3, RAB24, IFNG, RBM6, LITAF, SENP3, CHMP3, SLC44A4, M6PR, CD37, MIX23, RGS1, KCNK17, ZFP57, ULK3, SLC7A6, FDFT1, NBEAL2, COX7A2L, LTA4H, FCRL3, PARK7, HMGN4, HLA-B, GMPPB, MANBA, HLA-DMB, WRNIP1, DARS1, C1GALT1, SLC16A6, MOSPD3, SOX30, SLC25A19, SETD9, TMEM163, ARL17A, ELP5, IL12RB2, INTS5, TLR1, DCXR, FOXM1, PRDX5, GTF2IRD2B, ITGA4, PRKCB, MC1R, ERC1, CDCA7, MICAL3, CD247, ASTN2, ERI1, TNKS, MEI1, CCSER2, RNASET2, LPL, ACTR2, TAPBP, SYNM, PM20D1, ANXA11, DIMT1, TFRC, MRPL10, BLOC1S1, HLA-DQB1, EXOSC6, B4GALT4, CCDC32, RNF145, RIOK3, SPAG1, CYTH3, CARD9, PCM1, AIF1, TSPAN32, IGHMBP2, H2AC14, AKR1C1, HLA-DQA1, MMEL1, LRRC37A2, FUBP1, ERAP1, SPATA33, FHL3, BORCS7, HLA-DRB5, ICAM4, GADD45G, PPP6R2, TUFM, KIAA0040, TRIM26, UBASH3A, TENT4B, HLA-G, HMGN1, NSF, SPRYD4, RNF144B, MVB12B, GTF2IRD2, PKIA, RMDN3, ARHGAP45, CPNE7, HLA-DPA1, FGFR1, CTSH, NCF4, FIG4, GBA1, SHMT1, PPP1R16A, CDK14, PPIL3, CALHM6, LIMA1, POLI, CEP128, EDN3, PSMB9, CLECL1, EAF2, COPZ2, CISD1, PPP1R3B, LRRC56, ADD1, CDA, CARMIL1, GATAD2A, DBNDD1, ZSCAN9, TMTC4, CTSW, HLA-DQA2, FCGR2B, ZC3HAV1L, DCAKD, DNLZ, MEAF6, MAPK3, TSGA10, SLC35D4, FADS2, CCT8, APOLD1, BTN2A1, BRD7, ITGB7, NOXA1, IRF5, SCRN2, VARS2, MAN2C1, CCDC134, TAGLN, L3MBTL3, ACSS2, DGKQ, ERAP2, CDK2AP1, KLRG1, ST8SIA4, DENND6B, HLA-DMA, QKI, MXD3, FIGNL1, RTKN2, BLK, DMWD, SLC17A3, KDELR2, NDUFA12, INPP5B, CTBP1, ATP23, ABO, DDX42, ANAPC13, HP1BP3, FCER1G, C11orf24, HLA-C, ZFP36L2, TNFRSF18, NBPF1, NPC2, TPM1, MFHAS1, DCBLD1, NDUFA2, DEMA1, ERMP1, PPP2R3C, GNG8, B3GNT2, PEAK1, NRBF2, SPNS1, ZNF257, SGF29, FAM117B, TCF25, TP53I11, ZC2HC1A, MICB, CNN2, ENO1, TRIM66, GSDMB, AHI1, COL1A1, PDLIM4, ITGA2, ZNF641, TRMT112, BTN2A2, ECHDC2, TNNI2, SYNGR1, AFF3, ANGEL2, PZP, EIF2B2, PHF19, TSEN54, PRSS16, TMEM50B, IDUA, PRXL2A, PNKD, UBE2Z, ARFIP1, SNRPC, PLEC, HLA-F, WDR6, FAM167A, BDH2, HOXB2, IER3, NUCB2, GGT7, TSPAN3, RERE, GM2A, ADM5, LGALS9, H4C9, GDI2, IMMT

Column: 41590_2026_2596_MOESM12_ESM.xlsx-Supplementary_Table_9b-Unnamed_1
Genes (94): ARL17B, LRRC37A2, ORMDL3, IL18RAP, ZFP57, FLOT1, BTN3A2, IL18R1, ULK3, AHI1, CCHCR1, TSGA10, TMEM80, HLA-DQA1, MANBA, TSPAN3, HOXB2, PLCL1, NBPF1, MFHAS1, CARD9, AIF1, HLA-DPA1, SENP3, GSDMA, PSMB9, ICAM4, BTN2A2, BLOC1S1, HLA-DOB, PSTPIP1, HLA-DOA, FADS1, MICB, TNFRSF18, JAZF1, PADI2, HLA-DQA2, FADS2, HLA-F, GMPPB, HLA-G, ERBB3, HLA-C, HLA-DRB1, BDH2, HOXB4, FDFT1, HLA-DRB5, MIF4GD, ERI1, FCGR2B, HLA-A, HLA-DMB, ITPR3, DNLZ, HLA-DQB1, AFF3, TRIM26, HLA-DMA, LST1, SLC22A5, GADD45G, C1orf122, H2AC14, RBM6, HLA-DQB2, HLA-DPB1, ZSCAN9, RNASET2, TAP2, FAM167A, NSF, IRF5, MPI, MST1, GSDMB, PDLIM4, GTF2IRD2, GM2A, HLA-B, STX4, TPRA1, SLC44A4, MEAF6, KANSL1, P4HA2, DDAH2, VARS2, BLK, PHF19, IL12RB2, MAPKAPK3, CD247
